Source: Rummagene, which extracts columns of genes from supplementary tables. Genes are given as human symbols even where the study used another organism, and not in the table's order.

Genes (9): UVRAG, PCM1, ERBIN, ZNF117, CLEC2D, CAB39L, OCLN, SNAPC1, ZFYVE16
Column: SYB2-15-205.nxml--ID
Caption: turquoise modules (Figure 8c,d). In the WGCNA network, a total of 178 DEGs with 5**2**  Hub DEGs list of COVID‐19 ARDS patients in WGCNA networkERBINPCM1ZFYVE16SNAPC1CAB39LOCLNUVRAGHLA‐GCLEC2DZNF117

Genes (259): COL11A1, EPSTI1, NLRP12, GNG11, BPIFC, PCSK5, AFP, ZCWPW2, TMEM100, GOLGA6L2, REG3A, GHRHR, TGS1, DSG1, SLCO1C1, CNNM2, OR2L8, HSFX3, MUC2, ABCC12, PPY, RPL36A-HNRNPH2, RFPL2, DDX60, FCHSD2, TLDC2, AIF1L, OSMR, F8A2, TINAG, SEMA4F, MMP27, MYO7B, KY, RMDN2, DDIT4, ANKRD30A, ZBTB16, UPK1B, PADI4, BRCA2, OR4N2, CNTNAP3B, ENTREP2, GAGE12B, C11orf96, MMP16, GPR33, CECR2, TP53I11, JDP2, HPSE2, TRPM7, SLCO1B1, RABAC1, GRIN2B, HMHB1, F13A1, GPC4, OPCML, FKBP8, ECHDC3, FBN3, SLC40A1, FBN2, LRP1B, VPS13D, LACRT, PRTG, GRID2, RETN, GBP5, CFD, OPN5, SUCNR1, SYT3, SNAP91, IDO1, SSTR3, BTN3A3, PSMA8, TBX18, PCM1, WDR5B, OR4A5, GAB4, EPYC, TRIM33, ETNPPL, NOX3, NRGN, HLA-DOB, PSKH2, HOXB13, HLA-G, KRTAP17-1, COL9A2, OR4D10, ABCG4, SLC12A5, OR2M2, KCNE1, CCNJL, DLK1, NPS, AOC3, IGSF1, CGB2, DEFB107B, KCNT2, PDZRN4, PATL2, MAGEB2, MAP2K1, SNAPC1, DEFB115, PTMS, PKNOX2, CAVIN2, ZNF117, KCNK9, TNFSF15, OLAH, CCND3, FABP4, FAM185A, NOL4, RBM46, TMEM169, SIGLEC12, TMIGD3, OTX2, SPATA31A3, C1orf162, CLDN17, SLC17A5, AMDHD1, USP17L11, APOL3, SPMIP10, HTR5A, GABRA1, KIF3C, GRB10, ADARB2, PAX2, RRN3, PLCXD3, DDHD1, PDX1, TRDN, OR14K1, CAT, SGTB, ZIC4, PSG7, OR4K5, LHX9, RYR2, SCGN, OTOGL, ANGPTL4, CLEC12B, GPX5, OCLN, TRAPPC13, SLC6A5, SUN5, LRP2, TSPO, RIMKLB, TMEM179, PRPS1L1, CEPT1, ANKRD30BL, SPATA31A1, CIMAP1D, GAD2, DPPA2, ENSA, PCTP, ADAP1, TSLIG3B, FOLR3, DAAM2, SLC11A1, RPS6KA5, RCAN1, TESC, OR12D2, OR5F1, ID1, GFRA2, CAB39L, PAGE2, RBMY1A1, UNC93A, IL17RA, OR5M3, PRAMEF7, MUC16, SPARC, MROH2B, TUBB1, C10orf90, CTNNA2, NPY, GRIA2, ADGRG7, PGLYRP1, UVRAG, KRTAP4-16, FBXO39, SPTBN1, P2RY14, TNC, ZFYVE16, FKBP5, GAGE12F, DNAH8, SPATA22, PPFIA2, LGI1, HMGCLL1, DPP6, ELAVL3, STAT1, ZNF467, ADAM7, ATP2A3, CA4, GPATCH11, MEGF6, LTB4R, CLEC2D, CIRSR, SSX4, THBS1, PHC2, AKAP4, CHRNA4, ARHGDIB, UQCRC2, ERBIN, PHF11, MMP25, CTNND2, CORO1A, SLC23A2, CHRD, CEP97, IFIH1, CSF3, TLNRD1, GARIN4, OR4C12, ARG1, TPTE, MAPK4
Column: SYB2-15-205-s001.xlsx-Table_S1-Table_S1_DEGs_list_between_COVID-19_ARDS_and_control_group_patients
Caption: P2Y14 (P2RY14, log2FC = 2.42, P = 1.05 × 10−7, FDR = 0.0006, Table **S1**)  Supporting Information S1  Click here for additional data file

Paper: PMC8441671
